Paper: PMC9578088
Gene lists read by software from the paper's tables and supplementary files (Rummagene). Names were converted to human gene symbols, whatever the organism studied; row order is not kept.

Column: JOE-22-0169.nxml--Gene
Caption: of the insulin signalling cascade in quadriceps muscle of HF-fed mice is shown in **Table 2**  Gene expression analysis of key components of the insulin signalling cascade in quadriceps muscles from both young (12 weeks) and old (24 months) HF-fed wildtype and 11β-HSD1 knockout (KO) miceYoungWildtypeInsRIRS1PI3K (p85)PI3K (p110)AKT1AKT2PDK1AS160GLUT4PTP1bSHP2PP2APTEN
Genes (9): AKT1, AKT2, IRS1, PDK1, PTEN, PTPA, PTPN11, SLC2A4, TBC1D4
